Source: Rummagene, which extracts columns of genes from supplementary tables. Genes are given as human symbols even where the study used another organism, and not in the table's order.

Genes (264): POLE4, CSF2RA, SMIM14, HOXB13, SHOX, SPOP, XPO5, TRIM24, ADGRA3, CMTR1, LDB3, AARS2, ETV4, LRCH1, SPPL2B, NTM, ATP6V0A4, RAB19, LAP3, CYTIP, KCNJ1, BTN1A1, NXPH3, LMNB2, TANC1, NSUN7, UGDH, KCNJ5, FAM184B, MEOX1, MRPL54, HIPK2, ACVR1C, ZBTB44, WASHC3, LGI2, SLC25A39, KIAA1549, LRFN2, TBXAS1, SLC1A6, EPC2, NCAPG, GRIN2A, HOXB7, CTNND2, SPIC, NR4A2, FAM114A1, MYBPC1, NFYB, HCFC2, CAPN11, MARCHF6, SLC35B1, KLB, HOXB6, HOXB9, CHPT1, CLRN2, AKR1D1, HOXB5, NDUFB2, RCBTB2, ELAVL1, LRRC28, ERMN, SEMA5A, MVP, CHST11, RGR, EMP2, PPARGC1A, ROPN1L, SLC35B2, NFKBIE, PARG, ATP5MC1, TVP23A, ACVR2A, NUDT15, TDG, ADIRF, CCDC149, MAPT, CFAP97D1, SNX19, IGF2BP1, GPD2, NFRKB, RBM47, CCT5, RUBCNL, OPN4, LPAR6, GLT8D2, HSP90AB1, APBA3, FLI1, HOXB2, ST14, LCORL, HOXB8, NT5DC3, FBN3, SHLD2, HOXB1, SLC41A2, PKP4, AKAP17A, RNF8, ATPSCKMT, DDX42, MKRN1, ASCL1, ASMTL, VEGFA, CHAT, DENND2A, ALDH1L2, PGPEP1L, PARPBP, SLC37A3, PARP12, CD320, RPL9, TEKT5, SLC29A1, DAAM2, OGDHL, KANK3, AASDHPPT, MRPL14, KANSL1, USP7, CCDC148, ANKRD33B, SNRNP48, MED4, MPP3, KAT7, KDM7A, SNF8, APLP2, RB1, DHX8, SLC18A3, WASHC4, NUP37, MAD2L1BP, SOST, CALCOCO2, SNCG, CTXN1, LONP1, QDPR, TIMM44, TMPRSS9, APPL2, BMPR1A, DRC5, SYNM, DAP, ASMT, SLC25A6, PHOSPHO1, RPL36, KBTBD3, NCOA4, PDS5A, DEXI, SOD3, CCDC167, KIF5C, SEPSECS, ACVR1, ARRDC4, LCP1, MED28, NUBP1, HNRNPM, CHRNA9, SUCLA2, ITGA3, MBD5, HOXB3, TXNRD1, MYL4, RAX2, UCHL1, MRPS18A, APBB2, GRIA4, UPP2, C12orf75, PAH, MATK, TMEM63B, SVOPL, KLF3, MOCS1, CLEC16A, MDGA1, ADCK2, WAPL, DLX3, IGF1, GPRIN2, PI4K2B, MARCHF2, ORC4, BRAF, WDSUB1, PIP5K1C, ABI3, GNPTAB, ADAMTS15, TIMM13, POLH, RSPH9, MSANTD4, LDB2, CPB2, PDGFD, CDC27, PMCH, NUAK1, RAB11B, PHB1, P2RY8, GIP, DRAM1, ESD, UBE2K, TMEM213, MARCHF7, BAZ2B, KLHL5, ZNF652, SBK2, IGF1R, LSM7, GNGT2, WDR19, SPTSSB, ADAMTS8, RPS28, HAPSTR1, ARHGAP32, FAM117A, TJP3, HOXB4, NGFR, RFC1, ITM2B, RANBP3, BARX2, RUNDC3A, ANGPTL4, TMEM45B, HSP90B1, DHX15, UBE2Z, HTR2A
Column: 12863_2019_783_MOESM3_ESM.xlsx-Sheet1-Gene_name
Caption: were detected. Thus, positional candidate genes within each genomic window were evaluated. From the **3**  Additional file 3. List with the Ensembl Gene ID and their respective gene names of the 386 genes annotated within the QTL detected

Genes (20): HOXB13, SLC35B1, LONP1, TXNRD1, KLB, AKR1D1, PHB1, HOXB4, SLC37A3, GRIN2A, HTR2A, HOXB9, ACVR1, VEGFA, SLC41A2, SLC1A6, CHRNA9, HSP90AB1, KCNJ1, HOXB2
Column: 12863_2019_Article_783.nxml--GGA_Pos_Mb
Caption: and three as high impact SNPs were annotated in 11 positional candidate genes (Table **6**)  Characterization of predicted deleterious and high impact SNPs annotated in 11 positional candidate genesAKR1D1HSP90AB1rs737623405KLBRBM47PPARGC1Ars16435584rs731752899NR4A2g.36225242G > T (Novel)g.36225278C > T (Novel)ACVR1GRIN2AKCNJ5SLC35B1ANGPTL4

Genes (14): ACVR1C, SLC25A6, BMPR1A, PMCH, LCORL, RBM47, SLC29A1, ANGPTL4, HOXB7, KCNJ5, HIPK2, EMP2, RB1, PPARGC1A
Column: 12863_2019_Article_783.nxml--PCG

Genes (11): KLB, SLC35B1, HSP90AB1, RBM47, NR4A2, ANGPTL4, AKR1D1, GRIN2A, KCNJ5, PPARGC1A, ACVR1
Column: 12863_2019_Article_783.nxml--Gene

Paper: PMC6836328
